Paper: PMC7005316 (part 2 of 3)
Gene lists read by software from the paper's tables and supplementary files (Rummagene). Names were converted to human gene symbols, whatever the organism studied; row order is not kept.

Column: 41467_2020_14396_MOESM7_ESM.xlsx-WikiPathways_female-Unnamed_9
Caption: similarities, a greater number of cell-specific loci were affected with aging in men. Notably, 9**6**  Supplementary Table 6
Genes (118): ABCG1, AHI1, AKT1S1, ARID1B, ATF6B, BCL2, BLM, CCR7, CD14, CDC42, COX5B, COX8A, CTNNB1, DAGLB, DCP2, DNM2, DYRK1A, EDAR, EIF3G, EZH2, FADD, FOS, FOSB, FYN, GNA13, GNAI1, GNAI2, GNGT2, GRAP2, GSK3A, H2AC20, H2AC4, H2BC3, H2BC5, H3-3B, H3C10, H3C2, HLA-E, HLA-F, IFNAR1, IL17RA, INPP5D, INSR, IRAK2, IRF3, ISG20, ITGA6, JAK1, JAK3, JUNB, KALRN, KIF2A, KRAS, LCK, LEF1, LIMK2, MAP2K2, MAP3K7, MED15, MEF2C, MEF2D, MEN1, MPI, MTOR, NFATC1, NFKB1, NFKB2, NFKBIB, NUCLEOLIN, PC, PDPK1, PFKFB3, PIK3CD, PIK3R2, PIP4K2A, PIP5K1A, PLEC, POLR2C, POLR2E, POLR2I, PRKCA, PRKCB, PRKCE, PSMA1, PSMB3, PSMB6, PSMC4, PTEN, PTK2, PTK2B, RAE1, RNF4, RPL18A, RPL22, RPL28, RPTOR, SATB1, SHC1, SKI, SMAD2, SRF, SRSF1, ST13, STAT3, STAT5B, TAB1, TCF4, TGFBR2, TGFBR3, TLR6, TRPM6, UBA52, UBC, UBE2D2, VAV1, VKORC1, VPS37B, ZNF135

Column: 41467_2020_14396_MOESM7_ESM.xlsx-WikiPathways_female-Unnamed_10
Caption: similarities, a greater number of cell-specific loci were affected with aging in men. Notably, 9**6**  Supplementary Table 6
Genes (98): AXIN2, CASP8, CCND2, CDC42, CHMP7, COX6A1, DAGLA, EIF4G3, FADD, FOS, FOSB, FYN, GNA11, GNAI2, GRB2, H2AC20, H2AC4, H2BC14, H2BC3, H3C2, H4C1, HLA-F, ICAM2, INPP4A, INPP4B, IRF3, ITGB1, JAK1, JAK3, KPNB1, KRAS, LAMTOR4, LCP2, LDLRAP1, LPL, MAP2K2, MAP2K3, MAP3K11, MAPK14, MAPK6, MATK, MCOLN2, MEF2C, MTOR, NFIC, NFKB1, NFKB2, NUP214, NUP50, PDE4A, PDPK1, PFKFB3, PIK3CD, PIK3R2, PIK3R5, POLR2E, POLR2G, PPP2R5C, PRKACA, PRKCA, PRKCB, PRKCE, PRKCH, PRKCQ, PRKCSH, PSMB3, PSMB4, PSMB8, PSMD3, PTK2, PXN, RAC2, RAPGEF1, RARA, RBBP4, RPA1, RPL22, RPL28, RPL29, RPS6KA1, RRAGC, SDCBP, SHC1, SLC8A1, SRF, SRSF1, SRSF2, STAT3, STAT5B, TAB1, TGFBR1, TRAF1, UBA52, UBC, VAV3, YES1, YWHAE, ZNF136

Column: 41467_2020_14396_MOESM7_ESM.xlsx-WikiPathways_female-Unnamed_11
Caption: similarities, a greater number of cell-specific loci were affected with aging in men. Notably, 9**6**  Supplementary Table 6
Genes (98): AAAS, ADAMTS5, AKT1S1, AMN, CCND3, CDC42, CHMP4B, COX6B1, CTNNB1, DGKG, ECSIT, EIF2B3, FADD, FOSB, GNA11, GNAI1, GNAQ, GPI, GRB2, H2AC20, H2AC4, H2BC14, H3-3B, H4C1, H4C4, IFNG, INSR, ITGB1, ITGB2, JUNB, KCNA3, LCK, LEF1, LPL, MAP2K2, MAP3K7, MAPK14, MAPKAPK5, MEF2A, MTMR2, MX2, NFIA, NFKB1, NFKB2, NFKBIB, NUP210, NUP214, PDE4B, PDK1, PDLIM5, PDPK1, PHB1, PHKG2, PIK3CD, PIK3R2, POLR2E, POLR2G, POLR2I, PPP2R5D, PRKCA, PRKCB, PRKCE, PRKCH, PRKCQ, PSMA1, PSMB4, PSMB6, PSMC4, PSMD4, PTEN, PTK2, PTK2B, PXN, RAPGEF1, RASGRF2, RBL2, RPA2, RPL28, RPL29, RPL41, RPN2, RPS6KA5, RPS6KB2, SHC1, SOCS1, SRSF2, SRSF3, STAT3, STAT5B, TAB1, TCF4, TGFB1, TIAM1, TREM1, TUBA1A, UBC, UBTF, ZNF184

Column: 41467_2020_14396_MOESM7_ESM.xlsx-WikiPathways_female-Unnamed_12
Caption: similarities, a greater number of cell-specific loci were affected with aging in men. Notably, 9**6**  Supplementary Table 6
Genes (93): AAAS, CDC42, COX6C, CREB1, DAXX, EIF2B2, FOS, GADD45A, GNAI1, GNAI2, GRAP2, GSK3A, H2AC20, H2AC4, H2BC14, H2BC17, H4C3, H4C4, IL10, ITGB2, ITPR2, JUNB, KMT2A, KRAS, LCK, LDLR, LEF1, MAP2K2, MAP3K10, MAP3K14, MEF2A, MTOR, MYL4, NCK2, NFIA, NFKB2, NLK, NTRK1, NUP62, PDE3B, PDPK1, PIK3CD, PIK3R2, PIK3R5, POLR2I, POLRMT, PPP2R5C, PPP2R5D, PRKACA, PRKCA, PRKCB, PRKCH, PRKCQ, PRKCZ, PSMA1, PSMB3, PSMB6, PSMB8, PSMD3, PTEN, PTK2, RAB27B, RAN, RANGAP1, RAPGEF1, RBBP4, RORA, RPL29, RPL41, RPLP2, RPS6KA1, RPS6KA5, RPS6KB2, SATB1, SHC1, SMPD3, SOCS3, SRSF3, SRSF4, ST6GAL1, STAT3, STAT5B, SUMO2, SYNE1, TGFB1, TGFBR1, TIAM1, TICAM1, TYK2, UBA52, UBE2M, VAV1, ZNF213

Column: 41467_2020_14396_MOESM7_ESM.xlsx-WikiPathways_female-Unnamed_13
Caption: similarities, a greater number of cell-specific loci were affected with aging in men. Notably, 9**6**  Supplementary Table 6
Genes (81): ARHGEF18, ARPC1B, B4GALT3, BCL11B, COX8A, FER, FYB1, GADD45A, GNAI2, GNAQ, GRB2, H2AC20, H2BC14, H2BC21, H4C3, H4C8, ILF2, INPP5K, ITGA6, KHDRBS1, KLRD1, LIMK2, MAP2K2, MAP3K1, MAP3K11, MAP3K7, MTOR, NFKB1, NPAS2, PABPC1, PI4K2A, PIK3CD, PIK3R2, PPP2R5D, PRKACA, PRKAR2A, PRKCA, PRKCB, PRKCQ, PRKCZ, PSMA1, PSMB3, PSMB4, PSMB8, PSMC4, PSMD4, PTEN, PTPN1, PXN, RAB27B, RAE1, RAN, RANGAP1, RBBP4, RPL41, RPLP2, RPS27, RPS3, RPS6KA5, RPS6KB2, RXRA, SDCBP, SHARPIN, SHC1, SMAD2, SPTAN1, SREBF1, SRF, SRSF4, SRSF5, STAT3, STAT5B, TARBP2, TGFBR1, TGFBR2, UBA52, UBC, VAV1, WDR11, YWHAE, ZNF225

Column: 41467_2020_14396_MOESM7_ESM.xlsx-WikiPathways_female-Unnamed_14
Caption: similarities, a greater number of cell-specific loci were affected with aging in men. Notably, 9**6**  Supplementary Table 6
Genes (91): ARHGEF7, BET1, CLSPN, COX7A2L, CTNNB1, DPM2, DUSP1, DYRK2, EEF2K, EIF4G3, ETFB, FYN, GNAQ, GNGT2, GRB10, GSK3A, H2AC4, H2BC14, H2BC17, H4C1, H4C2, H4C8, INPP5D, INSR, ITGB1, LAIR1, MAP2K2, MAP2K3, MAP3K14, MAPK13, MAPK6, MEF2A, NDUFA7, NTRK1, NUP214, PDE4B, PDPK1, PI4K2A, PIK3R2, PPP1R15A, PPP2R5C, PPP2R5D, PRKCA, PRKCQ, PRKCZ, PRNP, PSMB3, PSMB4, PSMB6, PSMC4, PSMD3, PTGES3, PTK2, PTPRC, PYGB, RAC2, RNF4, RPL3, RPLP2, RPN2, RPS3, RPS6KA1, RPS9, RTN4, SDCBP, SELL, SHC1, SNRNP70, SNRPB, SOCS3, SREBF1, SRF, SRSF5, STAT3, STAT5B, STK11, SUPT5H, TAB1, TCF7, TGFB1, TGFBR3, TNFRSF1A, TRAF1, TUBA1B, TYK2, UBA52, UBC, UBTF, VAV1, YES1, ZNF264

Column: 41467_2020_14396_MOESM7_ESM.xlsx-WikiPathways_female-Unnamed_15
Caption: similarities, a greater number of cell-specific loci were affected with aging in men. Notably, 9**6**  Supplementary Table 6
Genes (83): AAAS, ARHGAP25, BET1, BUB3, CPNE8, EEF2K, EIF4A3, FOS, GATA3, GPR18, H2AC20, H2AC4, H2BC14, H2BC17, H2BC21, H4C2, H4C4, H4C5, HMGB2, IFITM1, ITGB2, JAK1, JUNB, KRAS, LCK, LDLR, MAN1B1, MAP2K2, MAP3K14, MAP3K7, MAPK13, MICB, NDUFA7, NDUFB7, NLK, NOG, NR1D1, NR3C1, NUP50, PDK1, PDLIM5, PDPK1, PER1, PI4K2A, PIK3CD, PPP2R5D, PRKACA, PRKCB, PSMA1, PSMB4, PSMB6, PSMB8, PSMD3, PSMD4, PTEN, PTPN1, PYGM, RAC2, RPL9, RPS10, RPS19, RPS3, RPS6KA1, RPS6KB2, RPS9, RRAS, SESN1, SHC1, SMARCE1, SNRNP70, SNRPA, STAT3, STAT5B, SUPT5H, TAB1, TAF4B, TLE2, TNRC6B, TUBA1B, TUBB4B, TYK2, UBC, UBE2M

Column: 41467_2020_14396_MOESM7_ESM.xlsx-WikiPathways_female-Unnamed_16
Caption: similarities, a greater number of cell-specific loci were affected with aging in men. Notably, 9**6**  Supplementary Table 6
Genes (76): ADIPOR1, AGO1, ARPC5L, FAM13A, FBXW11, GRB2, H2AC20, H2AC4, H2BC14, H2BC17, H2BC21, H3C7, H4C1, H4C3, H4C5, HDAC7, JAK1, KNTC1, LCLAT1, LEF1, LIMK2, LMNB1, MAP2K2, MAP3K7, MEF2D, MGAT4A, MICA, NDUFB7, NDUFS8, NFKB1, NUP210, NUP214, NUP50, PDLIM5, PDPK1, PIK3R2, PPP1CB, PRKAG2, PRKAR2A, PRKCE, PRKCZ, PSMB3, PSMB6, PSMB8, PSMC4, PSMD4, PTK2, PXN, RALA, RBPJ, RPA1, RPL13, RPS10, RPS11, RPS9, SELL, SHC1, SLC2A3, SLC3A2, SLC9A1, SNRPA, SNRPB, SOCS1, SOCS6, STAT3, STAT5B, SYNE1, TAF4B, TAF6, TCF7, TLE4, TYK2, UBA52, VAV1, YES1, ZNF432

Column: 41467_2020_14396_MOESM7_ESM.xlsx-WikiPathways_female-Unnamed_17
Caption: similarities, a greater number of cell-specific loci were affected with aging in men. Notably, 9**6**  Supplementary Table 6
Genes (75): AXIN2, CTNNB1, DDIT4, FADD, GANAB, H2AC20, H2BC14, H2BC17, H2BC21, H3C4, H3C7, H4C1, H4C4, H4C8, HSPA1A, IFITM1, IL15RA, JAK3, KHSRP, MAP2K2, MAP3K7, MAPK13, MASP2, MED24, MEF2A, NCOA3, NDC80, NDUFS8, NFKB1, NFKB2, NUP210, NUP62, OCLN, PHB1, PIK3CD, PRKAG2, PRKAR2A, PRKCA, PRKCH, PSMB4, PSMB8, PSMC4, PSMD3, PTEN, PTPN1, PXN, RPA2, RPL18A, RPN2, RPS10, RPS11, RPS15, RPS6KA1, SDHB, SHC1, SLC5A2, SMYD3, SNRPB, SOCS1, SOCS3, STAT3, SUPT5H, SYNE1, TAF12, TAF6, TCF4, TGFB1, TM6SF1, TNRC6C, TUBB, UBA52, UBC, VAV1, VAV3, YES1

Column: 41467_2020_14396_MOESM7_ESM.xlsx-WikiPathways_female-Unnamed_18
Caption: similarities, a greater number of cell-specific loci were affected with aging in men. Notably, 9**6**  Supplementary Table 6
Genes (69): AKT1S1, ARHGAP26, CAB39, CD84, CD96, EHMT1, EXOSC2, GMPPB, H2BC14, H2BC17, H2BC21, H3C10, H3C4, H4C1, H4C2, H4C3, H4C4, IFITM2, ITK, KAT5, LAMTOR1, LEF1, LTBP1, MAP2K2, MAP3K11, MED16, MEF2D, NCOA3, NRIP1, NUDC, NUP214, NUP62, PDK1, PDPK1, PIK3R2, PIP5K1A, PRKCB, PRKCQ, PSMB6, PSMC4, PSMD3, PSMD4, PTK2, RAC2, RBM4, RPL22, RPS11, RPS15, RPS16, RPS6KA1, RPTOR, SDHB, SDHC, SHC1, SOCS1, SOCS3, SPOP, STAT3, STAT5B, TAF12, TLR6, TM6SF1, TNFAIP3, TNFRSF14, UBA52, UBC, VAV1, VAV3, WDR11

Column: 41467_2020_14396_MOESM7_ESM.xlsx-WikiPathways_female-Unnamed_19
Caption: similarities, a greater number of cell-specific loci were affected with aging in men. Notably, 9**6**  Supplementary Table 6
Genes (69): AAAS, AKT1S1, ARHGEF18, ARHGEF7, AXIN2, CD226, H2BC14, H2BC17, H2BC21, H3C10, H3C2, H3C4, H4C1, H4C3, H4C4, H4C5, H4C8, KAT7, LCP2, MAN1C1, MAP3K14, MAP3K7, MAPK6, MAPKAPK5, NFATC1, NLK, PABPC1, PDPK1, PIK3CD, PIK3R2, PIK3R5, PMF1, PRKCE, PRKCH, PRKCQ, PRKCZ, PRPF3, PSMB8, PSMD3, PSMD4, PTEN, PTK2, PXN, RBM8A, RORA, RPL28, RPS15, RPS16, RPS19, RPTOR, RTN4, SAMHD1, SDHC, SHC1, SLC7A6, SMAD2, SOCS1, SOCS3, STAT3, STAT5B, TAB1, TAF6L, THEM4, UBC, UBE2B, UCP2, VAV1, WDR11, ZNF263

Column: 41467_2020_14396_MOESM7_ESM.xlsx-WikiPathways_female-Unnamed_20
Caption: similarities, a greater number of cell-specific loci were affected with aging in men. Notably, 9**6**  Supplementary Table 6
Genes (71): ARHGEF1, CD244, CXCR4, DOLPP1, EVL, EXOSC1, FADD, FRAT2, GRAP2, H2BC11, H2BC17, H2BC21, H3C10, H3C2, H3C4, H4C1, H4C2, H4C3, H4C4, H4C8, HCST, LAT, MAP2K2, NFATC1, NFKB1, NUP214, PATZ1, PIK3R2, PIK3R5, PRKCB, PRKCH, PRKCQ, PSMC4, PSMD4, PTK2, RAC2, RAE1, RALA, RAN, RBL2, RBM39, RGS10, RHOF, RPL29, RPS16, RPS19, RPS19BP1, RPS26, RPS6KA5, RRAGC, RRAS, RTN4, RUVBL2, SFPQ, SHC1, SLC25A32, SMAD7, SOCS1, SOCS3, SRRM1, STAT3, TCF7, TNRC6B, UBA52, UBE2D2, UCP2, UCP3, VASP, VAV1, YWHAE, ZNF256

Column: 41467_2020_14396_MOESM7_ESM.xlsx-WikiPathways_female-Unnamed_21
Caption: similarities, a greater number of cell-specific loci were affected with aging in men. Notably, 9**6**  Supplementary Table 6
Genes (71): AAAS, AGO1, ARHGEF7, COX7A2L, CRTAM, DEDD2, DNAL4, EXOSC5, H2AC4, H2BC17, H2BC21, H3C10, H3C2, H3C4, H4C1, H4C2, H4C3, H4C4, H4C5, H4C8, KAT5, LEF1, LPIN2, MAP2K2, MAP3K7, MORF4L1, MRTFA, NCK2, NFKB1, NTRK1, NUP214, PDCD4, PLEKHG2, PPP2R5C, PRKCA, PRKCE, PRKCQ, PRKCZ, PSMD3, PTEN, RANGAP1, RBM8A, RFT1, RPL41, RPS19, RPS26, RPS27, RRAS, SESN2, SHC1, SLC25A32, SLC9A1, SOCS1, SREBF1, SRRM1, STAT3, STAT5B, SYVN1, TGFB1, THEM4, TICAM1, TLE2, TLR6, TREM1, U2AF2, UBC, UCP3, WASF2, YWHAE, ZNF318, ZNF443

Column: 41467_2020_14396_MOESM7_ESM.xlsx-WikiPathways_female-Unnamed_22
Caption: similarities, a greater number of cell-specific loci were affected with aging in men. Notably, 9**6**  Supplementary Table 6
Genes (64): AAAS, ATP2A2, ATP5IF1, BABAM1, BSCL2, COX7A2L, CPNE8, DCP2, GNA13, H2BC11, H2BC14, H2BC17, H2BC21, H3C10, H3C2, H4C1, H4C2, H4C3, H4C4, H4C5, H4C8, LAMTOR4, MAPK6, MIS12, NCBP2, NXF1, PDE8B, PDPK1, PRKACA, PRKCB, PRKCH, PRKCZ, PSMD4, PTEN, PTK2, PTPRC, RFT1, RPLP2, RPS26, RPS27, RPTOR, SIRPG, SKI, SLAMF6, SLC25A11, SOCS3, SPHK1, SRRM1, STAT5B, STK11, SYDE2, TAB1, TCF7, TIAM1, TLE4, TNRC6C, TOP2A, TXK, UBA52, UBE2D2, VAV1, VAV3, WDR5, ZNF211

Column: 41467_2020_14396_MOESM7_ESM.xlsx-WikiPathways_female-Unnamed_23
Caption: similarities, a greater number of cell-specific loci were affected with aging in men. Notably, 9**6**  Supplementary Table 6
Genes (52): ARHGAP18, ARHGEF1, CACNA1D, CAPN7, CPNE8, CPSF2, DSN1, FBXW11, H2BC11, H2BC17, H2BC21, H3C2, H3C4, H4C1, H4C2, H4C3, H4C4, H4C5, H4C8, KAT7, KHDRBS1, LCLAT1, MAP3K14, MAP3K7, MAPK13, NCK2, NDUFA13, NDUFS7, NXF1, PIK3R2, PIK3R5, PRKCB, PRKCQ, PRKCZ, PRPF8, PTEN, PTK2, PXN, RAC2, RAE1, REC8, RETN, RGS10, RPL13A, RPS27, RPS3, TGFBR1, TYK2, UBA52, UBC, WASF2, ZNF266

Column: 41467_2020_14396_MOESM7_ESM.xlsx-WikiPathways_female-Unnamed_24
Caption: similarities, a greater number of cell-specific loci were affected with aging in men. Notably, 9**6**  Supplementary Table 6
Genes (51): AKAP8, B9D2, BANF1, BRD1, CARD11, CDK5R1, CELF2, CYFIP2, EIF4A3, H2BC11, H2BC21, H3C10, H3C4, H4C1, H4C2, H4C3, H4C4, H4C5, H4C8, ITPR2, LCLAT1, LSM10, MAP2K2, MAP3K7, NDUFS7, NUP214, NUP50, PLIN2, PRKCH, PRKCQ, PRPF8, PTGER4, RAC2, RASA2, RBL2, RPL26L1, RPS6KA1, RPS9, SOCS3, SSR2, STAG3, TAGAP, TGFBR2, TREM1, UBA52, UBC, UBE2M, VAV3, YWHAE, ZEB1, ZNF500

Column: 41467_2020_14396_MOESM7_ESM.xlsx-WikiPathways_female-Unnamed_25
Caption: similarities, a greater number of cell-specific loci were affected with aging in men. Notably, 9**6**  Supplementary Table 6
Genes (44): AAAS, AXIN2, CYFIP2, DGKZ, EIF3D, GNA13, H2BC11, H3C10, H3C2, H3C4, H4C2, H4C3, H4C4, H4C5, H4C8, ING4, KAT5, KLF5, MAP2K2, MED4, NCOA3, NRIP1, NUP50, ORAI1, PDCD6IP, PRKCZ, PTEN, RAC2, RASGRF2, RBM8A, RGS1, RPIA, RPL13A, RPS10, RPS6KA5, RUVBL2, SHC1, SRSF10, SSH2, SUN2, TGFB1, TICAM1, UBA52, UBE2D2

Column: 41467_2020_14396_MOESM7_ESM.xlsx-WikiPathways_female-Unnamed_26
Caption: similarities, a greater number of cell-specific loci were affected with aging in men. Notably, 9**6**  Supplementary Table 6
Genes (45): ATP2A2, CABIN1, CEBPA, EIF3G, FADD, GNAL, H2AC4, H2BC17, H3C10, H3C2, H3C7, H4C1, H4C2, H4C3, H4C5, H4C8, KAT5, MAP3K7, MAPK6, MEAF6, NCBP2, NUP210, NUP50, PER3, PTK2, PTPN1, RAE1, RASGRF2, RGS2, RPL13A, RPL26L1, RPS11, SHC1, SNRNP35, TAB1, TGFBR1, THEM4, TMED10, TNRC6B, TXK, UBC, VAV1, VAV3, WRAP53, ZNF691

Column: 41467_2020_14396_MOESM7_ESM.xlsx-WikiPathways_female-Unnamed_27
Caption: similarities, a greater number of cell-specific loci were affected with aging in men. Notably, 9**6**  Supplementary Table 6
Genes (43): AGO1, BABAM1, BANF1, CREB1, EIF2B3, FBXW11, GRAP2, GRIP1, H2AC20, H2BC11, H2BC21, H3C2, H3C7, H4C1, H4C2, H4C4, H4C5, H4C8, HNRNPUL1, KANSL1, KRAS, MAP3K7, MAPK13, NCBP2, NR1D1, NUP62, RAC2, RAE1, RALA, RGS10, RGS3, RPL26L1, RPS15, SMG6, SPTAN1, TAB1, TCF7, TGFBR2, U2AF2, UBE2D2, VASP, VAV1, ZNF589

Column: 41467_2020_14396_MOESM7_ESM.xlsx-WikiPathways_female-Unnamed_28
Caption: similarities, a greater number of cell-specific loci were affected with aging in men. Notably, 9**6**  Supplementary Table 6
Genes (36): AP1M1, BANF1, CARD11, CTNNB1, EDAR, EIF2B2, H2BC11, H3C7, H4C1, H4C2, H4C3, H4C4, H4C5, IGFBP3, LEF1, MAP2K2, MED15, MSL1, NCBP2, NUP210, PDE4D, PGM2, PIP5K1A, RASGRP2, RGS12, RPL13A, RPS16, RPS6KA1, SETX, SLC8A1, TGFB1, TGFBR3, U2AF2, UBA52, VASP, VAV1

Column: 41467_2020_14396_MOESM7_ESM.xlsx-WikiPathways_female-Unnamed_29
Caption: similarities, a greater number of cell-specific loci were affected with aging in men. Notably, 9**6**  Supplementary Table 6
Genes (34): CARD11, CPSF2, ERAL1, FBXW11, GGA1, GRAP2, H2BC11, H2BC14, H3C7, H4C3, H4C4, H4C5, H4C8, ITPR2, KAT5, NCBP2, NLK, NR3C1, NUP214, NUP50, NUP62, PABPC1, PDE7A, PIK3R5, RAC2, RPL13A, RPS19, RPS6KB2, SHC1, UBC, VAV1, VAV3, VWF, ZNF586

Column: 41467_2020_14396_MOESM7_ESM.xlsx-WikiPathways_female-Unnamed_30
Caption: similarities, a greater number of cell-specific loci were affected with aging in men. Notably, 9**6**  Supplementary Table 6
Genes (33): AKAP7, BABAM1, CHMP4A, CLK4, FBXW11, H2BC11, H3C7, H4C2, H4C3, H4C8, HGS, LEF1, LPIN2, LPL, MAP3K14, NUP210, PABPC1, PDE4D, RASA2, RBM4B, RPL26L1, RPS26, SGK1, SNRNP200, SSTR3, STAT3, TAB1, TNK1, TNRC6C, UHRF1, VWF, ZNF655, ZSCAN32

Column: 41467_2020_14396_MOESM7_ESM.xlsx-WikiPathways_female-Unnamed_31
Caption: similarities, a greater number of cell-specific loci were affected with aging in men. Notably, 9**6**  Supplementary Table 6
Genes (28): CAT, CHMP3, FBXW11, GRAP2, H2BC11, H4C2, H4C5, H4C8, ITPKC, LAT, MEF2C, MTF2, NUP210, NUP50, NUP62, RASGRF2, RGS1, RPL26L1, RPS27, SHC1, SIRT6, SMG9, STAT5B, SYNGAP1, TAB1, TESK2, TIAM1, ZNF331

Column: 41467_2020_14396_MOESM7_ESM.xlsx-WikiPathways_female-Unnamed_32
Caption: similarities, a greater number of cell-specific loci were affected with aging in men. Notably, 9**6**  Supplementary Table 6
Genes (23): CARD11, CDC16, CLSPN, CTNNB1, EVL, H4C2, H4C5, ITCH, NUP210, NUP62, PACS1, PHF19, PIK3R5, POLR1C, PPARA, RASA3, RGS2, SRF, SRSF1, VAV1, VAV3, VPS37C, ZNF416

Column: 41467_2020_14396_MOESM7_ESM.xlsx-WikiPathways_female-Unnamed_33
Caption: similarities, a greater number of cell-specific loci were affected with aging in men. Notably, 9**6**  Supplementary Table 6
Genes (22): APBB1IP, CXCR4, EID2, H2BC17, H3C7, H4C5, KRAS, LAT, MAP3K7, MAPKAPK5, MUS81, NCOA3, NCOR2, NUP62, PAG1, POLR1G, PRPF19, RGS3, SRSF2, STX4, VPS37B, ZNF446

Column: 41467_2020_14396_MOESM7_ESM.xlsx-WikiPathways_female-Unnamed_34
Caption: similarities, a greater number of cell-specific loci were affected with aging in men. Notably, 9**6**  Supplementary Table 6
Genes (20): CARD11, CDC16, CHMP7, CPSF2, GPR68, H2BC11, H2BC21, H3C7, ICOS, MAP3K1, MAP3K7, NCK2, RAB1B, RAE1, RASAL3, RMI2, SLC8A1, SRSF3, TGFB1, ZNF701

Column: 41467_2020_14396_MOESM7_ESM.xlsx-WikiPathways_female-Unnamed_35
Caption: similarities, a greater number of cell-specific loci were affected with aging in men. Notably, 9**6**  Supplementary Table 6
Genes (17): ANAPC5, ARHGEF1, ARHGEF7, CARD11, CHMP4B, DUSP16, H2BC11, H3C4, H3C7, LEMD2, MTA2, PMAIP1, SRSF5, TGFBR1, XBP1, ZMAT5, ZNF302

Column: 41467_2020_14396_MOESM7_ESM.xlsx-WikiPathways_female-Unnamed_36
Caption: similarities, a greater number of cell-specific loci were affected with aging in men. Notably, 9**6**  Supplementary Table 6
Genes (13): ARHGEF1, BUB3, EHMT1, GTF3C5, H2BC11, H3C10, HGS, MAP4K4, PPP2R5E, SNRNP70, SOCS1, TGFBR2, ZNF253

Column: 41467_2020_14396_MOESM7_ESM.xlsx-WikiPathways_female-Unnamed_37
Caption: similarities, a greater number of cell-specific loci were affected with aging in men. Notably, 9**6**  Supplementary Table 6
Genes (11): CALCRL, H3C2, KAT5, MAP3K14, MAPKAPK5, NUP50, POLR1C, RPS6KA5, SNRPA, TNIK, ZNF287

Column: 41467_2020_14396_MOESM7_ESM.xlsx-WikiPathways_female-Unnamed_38
Caption: similarities, a greater number of cell-specific loci were affected with aging in men. Notably, 9**6**  Supplementary Table 6
Genes (10): BABAM1, H4C1, MAP3K14, POLR1G, SNRPB, SOCS3, TDRKH, TNRC6B, VAV3, ZNF471

Column: 41467_2020_14396_MOESM7_ESM.xlsx-WikiPathways_female-Unnamed_39
Caption: similarities, a greater number of cell-specific loci were affected with aging in men. Notably, 9**6**  Supplementary Table 6
Genes (10): ANAPC5, GNA13, H4C4, KDM6B, MBD3, NDUFA13, RPS6KA5, TNRC6B, UBA52, ZFP14

Column: 41467_2020_14396_MOESM7_ESM.xlsx-WikiPathways_female-Unnamed_40
Caption: similarities, a greater number of cell-specific loci were affected with aging in men. Notably, 9**6**  Supplementary Table 6
Genes (11): CBX6, CCR9, CLSPN, GATAD2A, H4C3, ITCH, MAP4K4, NUP210, NUP214, TAOK2, ZNF529

Column: 41467_2020_14396_MOESM7_ESM.xlsx-WikiPathways_female-Unnamed_41
Caption: similarities, a greater number of cell-specific loci were affected with aging in men. Notably, 9**6**  Supplementary Table 6
Genes (9): AAAS, AGO1, ARHGEF18, CAP1, H4C8, MAP4K4, NUP62, POLR3E, ZNF77

Column: 41467_2020_14396_MOESM7_ESM.xlsx-WikiPathways_female-Unnamed_42
Caption: similarities, a greater number of cell-specific loci were affected with aging in men. Notably, 9**6**  Supplementary Table 6
Genes (8): AGO1, CBX8, GATAD2B, H4C2, PIK3R5, RAE1, TAB1, ZNF655

Column: 41467_2020_14396_MOESM7_ESM.xlsx-WikiPathways_female-Unnamed_43
Caption: similarities, a greater number of cell-specific loci were affected with aging in men. Notably, 9**6**  Supplementary Table 6
Genes (7): GPR132, H4C5, MAPK8IP3, MTA3, SRRM1, TNRC6C, ZNF426

Column: 41467_2020_14396_MOESM7_ESM.xlsx-WikiPathways_female-Unnamed_44
Caption: similarities, a greater number of cell-specific loci were affected with aging in men. Notably, 9**6**  Supplementary Table 6
Genes (6): ECSIT, H3C7, NUP50, PLEKHG2, TDRD12, ZNF557

Column: 41467_2020_14396_MOESM7_ESM.xlsx-WikiPathways_female-Unnamed_45
Caption: similarities, a greater number of cell-specific loci were affected with aging in men. Notably, 9**6**  Supplementary Table 6
Genes (5): H2BC11, HENMT1, HNRNPUL1, NLK, ZNF419

Column: 41467_2020_14396_MOESM7_ESM.xlsx-WikiPathways_male-Unnamed_3
Caption: similarities, a greater number of cell-specific loci were affected with aging in men. Notably, 9**6**  Supplementary Table 6
Genes (117): ABCA1, ACP5, ACTL6A, ACTN1, ACVR2A, ADAM10, ADAR, ADCY3, ADD1, ADORA2A, AGL, AHR, ALOX5, ALOX5AP, ANGPT2, ANXA1, ANXA6, APBB1, APP, ARF6, ARHGDIB, ARSA, ASPH, ATF1, ATM, ATP2B4, ATP5F1A, ATR, BCL2, BCL2L1, BCL6, BCR, BIRC2, BLK, BMI1, BNIP2, BRAF, BUB1, CAMK2D, CAMK4, CASP8, CBLB, CCNA2, CCNB1, CCNC, CCND2, CCND3, CD28, CD59, CD8A, CDC42, CDK6, CDK7, CDKN1B, CLK1, COX6C, CPT2, CREBBP, CTNNB1, CUX1, CXCL1, DAD1, DGKA, DHX9, DNMT3A, EED, EEF1A1, EGR1, EIF4A2, FASLG, FER, FGFR2, FYB1, FYN, GALNT2, GNAI1, GSK3B, H2AC7, HK1, HLA-C, ID2, IFI6, IL7, INPP5D, IRS1, ITGA1, ITGA6, ITPR1, JAK1, JAK2, KCNN4, KRAS, LPAR1, MAP3K1, MAP3K7, MBP, MEF2A, NFYC, NR3C1, PARP1, PLIN2, POLR2K, PPP2CA, PSMA1, PTK2B, PTPN1, RBPJ, RHOB, RPS27A, RPS6, RPSA, RUNX2, SETMAR, SLC25A4, SMAD2, TLE5, ZFP36L1

Column: 41467_2020_14396_MOESM7_ESM.xlsx-WikiPathways_male-Unnamed_4
Caption: similarities, a greater number of cell-specific loci were affected with aging in men. Notably, 9**6**  Supplementary Table 6
Genes (134): ADCY7, AHR, AKR1B1, ANPEP, ANXA1, APH1B, ARSB, ATF1, ATM, ATP1B1, ATP2B4, ATP5F1A, ATP5F1C, ATR, BAG1, BARD1, BCL2, BCL2L1, BCL6, BCLAF1, BIRC2, BIRC3, BLM, BRAF, BRCA2, CACNA1D, CALD1, CAMK2D, CASP2, CASP8, CBLB, CCNA2, CCNB1, CCND2, CCND3, CD22, CD247, CD27, CD28, CDC42, CDK6, CDK7, CDK8, CDKN1B, CEBPD, CFL2, CLK3, COX7C, CR2, CREBBP, CSK, CTNNB1, CXCR5, DAXX, DGKG, DHX9, DR1, DUSP4, EEF1B2, EGR2, EIF4G2, ELK4, EXOSC9, FABP5, FASN, FCER2, FGFR2, FGR, FOXO3, FYN, GFPT1, GFRA2, GNAQ, GSK3B, GTF2A1, H2AC7, H2BC5, HLA-C, HNRNPD, HSPB1, IFNAR1, IFNG, IL1B, IL7R, INPP5D, IRS1, ITGA1, ITGA6, ITGB1, ITK, ITPR2, JAK1, JAK2, JUN, KRAS, LPAR1, LYN, MAP2K4, MAP3K1, MAP3K3, MEF2A, MEF2C, MYD88, NOTCH1, NR3C1, PIK3C2A, PIK3R1, PPARA, PPP2R2A, PPP2R5C, PRDM1, PRDM2, PRKAA1, PSMC6, PTK2B, RAC1, RAP1B, RBPJ, RHOB, RHOH, RPL5, RPSA, RRAGA, RUNX2, SERPINE1, SLC5A2, SMAD2, SMAD3, SMAD7, ST3GAL1, STAM, TLR5, TNFSF10, XBP1

Column: 41467_2020_14396_MOESM7_ESM.xlsx-WikiPathways_male-Unnamed_5
Caption: similarities, a greater number of cell-specific loci were affected with aging in men. Notably, 9**6**  Supplementary Table 6
Genes (139): APP, ATF1, ATP2B1, ATP5F1C, ATP5MC3, BARD1, BBC3, BCKDHB, BCL2, BIRC3, BRAF, CACNB2, CAMK2D, CASP2, CASP6, CASP8, CCNE1, CD2, CD22, CD44, CD69, CD8A, CDC42, CDK6, CDKN1B, CDKN2B, CEACAM1, CENPE, CFL2, CHMP4A, CRKL, CSRP1, CUL1, DHX9, DOCK2, DOCK3, DUSP4, DYRK1A, EIF4A2, ENO2, ESR1, EXOSC8, EXT1, F2RL1, FASN, FGFR2, FLNB, FTH1, FURIN, FYN, GLI1, GLS, GNAI1, GNAS, GPR68, GSK3B, GTF2B, GZMB, H2AC7, H2BC13, H2BC5, H3C4, HDAC2, HIF1A, HLA-C, HMGB1, HMGCS1, HNRNPU, HSPB1, IFI35, INPP5D, IQGAP1, IRS1, ITGA2, ITGB1, ITK, ITPR1, JAK1, JAK2, JUN, KLF5, KLF9, KRAS, LAMC1, LCK, LMAN1, LRP6, MAP2K3, MAP3K3, MEF2A, MEF2C, NFATC1, NFRKB, NOTCH1, NOTCH2, NPM1, NR3C1, P2RY1, PDGFA, PDK1, PIK3C2B, PIK3R1, POLR2K, PPARA, PPP2CA, PPP2R1B, PRKACB, PRKCA, PRKCB, PSMA1, PTK2B, PTPN1, PYGB, RBPJ, RHOB, RPA1, RPL5, RPL6, RPS27A, RPSA, RPTOR, RUNX2, SKI, SLC27A1, SMAD2, SMAD3, SMAD4, SMAD7, SOS1, SPTB, SRGN, ST3GAL2, STAT1, STK38, TNFSF4, TNPO1, TPR, TRAF6, VEGFA

Column: 41467_2020_14396_MOESM7_ESM.xlsx-WikiPathways_male-Unnamed_6
Caption: similarities, a greater number of cell-specific loci were affected with aging in men. Notably, 9**6**  Supplementary Table 6
Genes (143): ABCG1, AKT3, ARHGAP5, ARSG, ATM, ATP5MC3, ATP5ME, ATXN7, BCKDHB, BCL6, BRCA2, CACNB4, CAMK4, CASP6, CASP8, CAT, CBLB, CCNB1, CCNE1, CD180, CD28, CD44, CDC42, CDK6, CDKN1B, CDKN2B, CENPF, CFL2, CHN1, CREM, CSF1R, CUL1, CXCR5, DUSP4, DUSP6, E2F3, EDAR, EEF1A1, EGR2, EIF2AK2, ERN1, ESR1, EXOSC1, EXOSC9, FBXW11, FGFBP2, FKBP5, FPR2, FURIN, FYN, GABPA, GNAL, GPI, GSK3B, GYG1, H2BC13, H2BC5, H3C11, HDAC2, HMOX1, HNRNPD, HSPB1, IFIT2, IFNG, IL6R, INSR, IQGAP2, IRS1, ITGA4, ITGA6, ITGB1, ITGB2, ITPR1, ITPR2, JAK1, JAK2, JUN, KLF6, KRAS, LCK, LIG4, LMNB1, LRP6, LYN, MAN1A1, MAP2K6, MAP3K1, MAP3K7, MAPK13, MAX, MBP, MEF2A, MEF2C, MEF2D, MTF2, MYC, MYD88, NCK1, NF2, NOG, NOTCH1, NOTCH2, NR3C1, NRIP1, NUP93, PIK3C3, PIK3CB, PIK3CG, PIK3R1, POLR2K, PPP2R5A, PRDM1, PRKAA1, PRKAR2B, PRKCA, PRKCE, PSMC6, PXN, PYGL, RBPJ, RPA3, RPL15, RPL5, RPL6, RPS27A, RPSA, RRAGC, SERPINE1, SMAD3, SMAD4, SPTBN1, SRF, ST3GAL4, STAT5A, SYK, TAB2, TBXA2R, TGFB1, THBD, TNFRSF11A, TPR, ULK2, VTA1

Column: 41467_2020_14396_MOESM7_ESM.xlsx-WikiPathways_male-Unnamed_7
Caption: similarities, a greater number of cell-specific loci were affected with aging in men. Notably, 9**6**  Supplementary Table 6
Genes (124): ADAM17, APBB1IP, ATP5ME, ATP5PO, ATP6V1G1, ATR, BCL2, CAMK2D, CASP8, CCNA2, CCND2, CCNE1, CD47, CD9, CDC42, CDK6, CHMP3, CR2, CRY1, CSRP1, CTNNB1, DCP2, DNAJB1, DUSP6, ECT2, EIF3H, EIF5A2, FOXO3, FURIN, FYN, GABPA, GADD45A, GNA13, GNA15, GNAI1, GNAQ, GSK3B, GYG1, H1-3, H2AC7, H2BC13, H3C10, H3C4, HNRNPU, ID2, IFIT3, IGF1R, INPP5D, IRS1, ITGA1, ITGA2, ITGB1, ITPR1, JAK1, JARID2, JUN, KCNMA1, KLF6, KRAS, LAMC1, LCK, LDLRAP1, LRP6, LYN, MAN2A1, MAP2K6, MAP3K1, MAP3K7, MED15, MEF2C, MFGE8, MORC3, MSH6, MYC, MYD88, NAMPT, NBN, NCK1, NFATC1, NFIA, NOTCH2, NUCLEOLIN, NUP205, PFKFB3, PHC1, PIK3CB, PIK3R1, PIK3R2, PIM1, POLR2K, PPARA, PPM1A, PPM1B, PPP2R1B, PRKAA1, PRKCA, PRKCB, PRKCE, PSMA1, PSMD14, PTEN, PTK2B, PTPRC, RAF1, RORA, RPL15, RPL21, RPL6, RPS27A, RRAGA, SMAD2, SMPD2, SOCS1, SOS1, SPRY1, SRSF3, STAT5A, TERF1, THBS1, TLR4, TRRAP, TSNAX, UBE2D1, ZFYVE16
